Paper: PMC8547738
Gene lists read by software from the paper's tables and supplementary files (Rummagene). Names were converted to human gene symbols, whatever the organism studied; row order is not kept.

Column: ppat.1009996.s008.docx-0-Gene
Caption: **S3 Table**  Cloning primer for lentiviral transfer vector.Italic sequence: overhang.(DOCX)  Click here for additional data file
Genes (7): SDC3 GPC1 EXT1 SDC4 SDC2 EXT2 SDC1
